Paper: PMC6171735
Gene lists read by software from the paper's tables and supplementary files (Rummagene). Names were converted to human gene symbols, whatever the organism studied; row order is not kept.

Column: evy180.nxml--Candidate_Genes
Caption: the known genetic and developmental basis of feather variations in domesticated chickens or pigeons (**table 1**)  The Genetics of Feather Morphological VariantsHOXB8HOXC8EPHB2BMP12FGF20TBX5PITX1KRT75PDSS2
Genes (9): HOXC8 GDF7 TBX5 KRT75 PITX1 PDSS2 EPHB2 HOXB8 FGF20
